Paper: PMC8461951
Gene lists read by software from the paper's tables and supplementary files (Rummagene). Names were converted to human gene symbols, whatever the organism studied; row order is not kept.

Column: 13075_2021_2623_MOESM2_ESM.xlsx-Cohort_1_microarray-Unnamed_1
Caption: Additional file 2. List of differentially expressed probe-sets (HPCDA-Score > 100) of Cohort 1 (GeneChip). List of differentially expressed probe-sets (p<0.5) of Cohort 2 (RNASeq)
Genes (526): ABCA1, ABCC5, ABCG1, ABHD2, ABRAXAS2, ACD, ACP3, ACTB, ACTR1A, ACTR2, ACVR1B, ACVRL1, ADAM10, AGGF1, AKIRIN2, ANPEP, AP1G1, AP2B1, AP5S1, API5, APOL6, ARAP1, ARF3, ARFIP1, ARHGAP21, ARHGAP26, ARHGAP9, ARHGEF11, ARIH1, ARRB1, ARRDC3, ASAH1, ATF2, ATF6, ATF7IP, ATG7, ATP2B4, ATP6V1A, ATRX, ATXN7L1, BAIAP2, BAZ2A, BBS1, BCAP29, BCL2L11, BCL6, BCL7B, BCLAF1, BEST1, BET1L, BMP1, BROX, C5AR2, C5orf22, CBFB, CBLL1, CCDC117, CCDC6, CCNY, CCR1, CD164, CD244, CD300LB, CD44, CD46, CD68, CD84, CDC40, CDC42EP3, CDC50A, CEACAM21, CEP152, CEP57, CERT1, CHD2, CHN2, CHST11, CIAO1, CIRSR, CITED2, CKAP5, CLCN3, CLCN7, CLEC2B, CLOCK, CLPB, CMIP, CNOT1, COG5, COL18A1, COPA, COX15, CPD, CPEB2, CPNE3, CR1, CSF3R, CSNK1A1, CSNK1G1, CST3, CTBS, CTDSP2, CTDSPL2, CTNNA1, CTNNB1, CTSC, CTSD, CTSS, CUL4B, CUX1, CYBB, CYP1B1, DCAF10, DCAF16, DCUN1D1, DEF8, DENND6B, DHX9, DNAJC13, DNM2, DPP3, DSC2, DSTYK, DUSP3, EEA1, EFCAB14, EGLN1, EHBP1L1, ELMO1, ERC1, ETNK1, ETV6, EVI2A, EVI2B, EWSR1, EXOC5, FAM120A, FBXL20, FBXO3, FFAR2, FGD3, FGD4, FKBP15, FLNB, FLOT2, FNDC3A, FNDC3B, FNIP1, FOSL2, FYB1, GAA, GAB1, GALNT10, GASK1B, GATC, GGA3, GLG1, GLT1D1, GLYR1, GNA13, GNAI2, GNB1, GOLGA2, GOSR2, GPCPD1, GPS2, GPX3, GTF2H2, GTF2I, GTF3C4, HACD2, HACD4, HERPUD2, HFE, HGF, HIP1, HLA-E, HLX, HNRNPC, HP1BP3, HTATSF1, ICE2, IDS, IFI16, IFNA17, IKBKB, IKZF5, IL1RN, IL6R, IL6ST, ILRUN, INPP4A, INTS3, INVS, IQGAP1, IRF5, ISG20L2, ITCH, ITM2B, JMJD1C, KAT6B, KBTBD2, KBTBD4, KCNAB2, KDELR1, KDM2A, KIF5B, KLF11, KLF7, KLHL24, KLHL6, KPNA6, LARP4B, LDB1, LGALS8, LILRA1, LIMK1, LIN37, LIN7C, LMBR1, MAFB, MAN1A1, MAP2K7, MAP3K1, MAPK14, MAPKAPK2, MAPRE2, MARCHF6, MARCHF7, MBD1, MBIP, MBNL1, MBNL2, MBOAT7, MCPH1, MDFIC, MED1, MED24, MED25, MEF2C, MEGF9, MIA3, MICALL1, MIS18BP1, MKRN2, MNDA, MOB1A, MOCS3, MON1B, MPEG1, MRPL30, MT-ATP6, MTMR12, MYO1F, NADK, NBR1, NCAPD2, NCF4, NCOA3, NFATC1, NFATC2IP, NFIA, NFKB2, NFYA, NFYC, NHLRC3, NIN, NLRC4, NLRP3, NXT2, OCIAD1, OGFOD1, OGFRL1, ORAI2, OSBPL11, P2RY13, PABPC3, PADI2, PADI4, PAK2, PAPOLA, PAPOLG, PARP6, PBX2, PCMTD1, PDE4DIP, PDK4, PDLIM5, PDP1, PECAM1, PEX19, PHF21A, PHF8, PHKB, PICALM, PIK3AP1, PIK3C2A, PIK3CD, PIK3CG, PIK3R1, PIK3R6, PLCB2, PLCL2, PLEK, PLEKHA2, PLPBP, PLSCR1, PLXNC1, POC1B, POLDIP3, POLE, POR, POU2F2, PPHLN1, PPP6C, PRAM1, PRKAR1A, PRKAR2A, PRMT2IP, PSEN1, PSME3, PTBP3, PTGER4, PTP4A2, PTPN12, PTPRA, PTPRC, QKI, QTMAN, RAB14, RAB35, RB1, RBBP6, RBM10, RBM22, REEP3, RELA, RERE, REST, RFFL, RFX1, RHOA, RICTOR, RIF1, RIOK3, RNF185, RNF19B, RNF213, RNF216, RNF25, RNF38, RNF41, RNGTT, ROCK1, RPH3A, RPS6KB2, RSBN1, RUNDC1, SAMHD1, SART1, SAV1, SCAMP1, SCARB2, SCYL2, SEC14L1, SEL1L, SEMA4D, SERBP1, SERINC1, SERPINA1, SF3A1, SH3BGRL3, SIGLEC7, SIK3, SIPA1L3, SIRPB1, SLAIN2, SLC12A6, SLC25A40, SLC2A6, SLC35E1, SLC35F6, SLC37A2, SLC43A2, SLC50A1, SLFN5, SLMAP, SMARCAL1, SMARCC1, SMC4, SMG7, SMN1, SNAP23, SNAP29, SNX12, SNX13, SNX18, SNX20, SOD2, SORL1, SOS2, SP1, SP110, SPART, SPIN1, SPTAN1, SRP72, SRPRA, SRRM1, SSBP2, SSBP3, SSH2, SSR1, ST13, ST3GAL1, STAT3, STAT5B, STAT6, STAU1, STK4, STX16, SUB1, SUOX, SUPT5H, SYNRG, SZRD1, TAB2, TACC1, TAF3, TANK, TAPBP, TBL1X, TBL1XR1, TCAIM, TECPR1, TEPSIN, TET2, TFE3, TGFBR2, TGFBRAP1, TGOLN2, THOC5, THTPA, TIAL1, TJP2, TLE4, TLK1, TLR1, TLR4, TLR6, TMBIM6, TMED2, TMEM170A, TMEM245, TMEM259, TMEM260, TMEM43, TMEM50B, TMOD3, TMT1A, TNFRSF10B, TNFRSF10C, TNFSF12, TNIP1, TOR1AIP1, TOR1AIP2, TOX4, TPCN1, TPM4, TPP1, TRAFD1, TRAPPC9, TRIM62, TRIM8, TRPS1, TSPAN14, TTC7A, TTI1, TUBGCP2, TWF1, UBASH3B, UBE2D1, UBE2G2, UBE2H, UBE2R2, UBN2, UBXN4, UEVLD, UHMK1, USP10, USP25, USP34, VAV3, VEZF1, VPS50, VPS52, WAC, WBP11, WDFY3, WDR4, WDR48, WDTC1, WIPF1, WNK1, WSB1, XPO6, YBX3, YTHDF3, YWHAZ, ZBED1, ZEB2, ZFAND5, ZFP36L1, ZFP90, ZFR, ZFYVE27, ZKSCAN5, ZMAT3, ZMIZ2, ZMYND11, ZNF277, ZNF341, ZNF438, ZNF665, ZRANB2, ZSCAN26

Column: 13075_2021_2623_MOESM2_ESM.xlsx-Cohort_1_microarray-Unnamed_4
Caption: Additional file 2. List of differentially expressed probe-sets (HPCDA-Score > 100) of Cohort 1 (GeneChip). List of differentially expressed probe-sets (p<0.5) of Cohort 2 (RNASeq)
Genes (244): AARSD1, ACAT2, ACVR1B, ADCY9, ADORA2B, AEN, AHNAK, AIFM1, AK4, ALDH3A2, ALOX15B, ANAPC1, ANXA1, AP3S2, AP4B1, APRT, ARHGEF40, ARPC1A, ASB1, ASTE1, ATIC, ATP5MC1, B4GALT1, BLVRB, C3AR1, CALCOCO2, CCND2, CCND3, CCNQ, CCT2, CELF1, CHCHD2, CHD1L, CHKA, CHLSN, CHRNA2, CKAP4, CLEC3B, CLK4, COA4, COQ7, COX17, COX18, CRK, CRTAP, CSE1L, CTPS1, DARS1, DCAF1, DCPS, DCUN1D2, DDAH2, DET1, DHX32, DHX36, DKC1, DNAJB9, DNPH1, DPCD, DST, DTD1, DUSP1, DUSP23, ECHS1, EIF1, EIPR1, ELP2, ERLIN1, ETFB, ETS2, EXOSC3, EXOSC4, EXOSC5, FADS2, FIBP, FKBP5, FLT3, FOS, FOXN3, FUNDC2, GATB, GMEB1, GNA11, GNL3, GPAT4, GPR157, GRPEL1, GTF3A, GZF1, HDDC2, HERPUD1, HILPDA, HLA-F, HNRNPA1, IDS, IFNGR2, INTS10, IQCB1, IRAK1, JDP2, JMJD6, KBTBD2, KCNK3, KPNA1, KRT10, L3MBTL3, LDHB, LIPA, LPAR1, LRRC42, LSM10, LYRM4, MAN1C1, MAPK14, MCCC1, MCCC2, MCL1, MEF2A, MEST, MFSD2A, MICOS13, MIEF1, MIF, MRPL12, MRPL14, MRPL17, MRPL18, MRPL55, MRPS16, MRPS7, MTNAP1, NDUFA11, NDUFB9, NETO2, NGRN, NOL4L, NOP16, NR2C2AP, NTHL1, NXT1, OSGEP, PAG1, PDCD6, PDSS1, PEBP1, PGP, PGPEP1, PHPT1, PMVK, POLR1A, POLR2H, POLR3K, PPM1H, PPP1R14B, PRDX1, PRELID1, PRMT2, PRRC2B, PSMA5, PSTPIP2, RANGRF, RBM28, RBM3, RBM38, RCC2, RHEB, RHOU, RILPL2, RLIM, RNF34, RPL12, RPL7A, RPP14, RPRD1B, RPS10, RPS3, RPS6KA3, RRP7A, RTL10, SAP30, SAR1B, SCFD2, SCML2, SENP3, SERTAD2, SETD3, SFXN4, SIVA1, SLA, SLC1A3, SLC22A5, SLC25A5, SLC7A1, SMCO4, SMIM11, SMIM7, SNAPC5, SNF8, SNTB1, SNX16, SRSF2, STIMATE, SUPV3L1, SYNE3, SYNGR1, TAOK3, TAP2, TARBP1, TBCB, TENT4A, TFRC, THUMPD2, TIMM13, TIPARP, TK2, TMEM160, TMTC2, TOMM40L, TRA2A, TRAPPC6A, TRIO, TRMT112, TSPAN32, TTC17, TUSC1, UBFD1, UBXN2A, UCK2, UMPS, UQCC5, URB2, USE1, VIM, VKORC1L1, VPS37C, WRAP73, ZBED3, ZMYND19, ZNF200, ZNF232, ZNF263, ZNF77, ZNG1A, ZSWIM7

Column: 13075_2021_2623_MOESM2_ESM.xlsx-Cohort_2_RNAseq-Unnamed_0
Caption: Additional file 2. List of differentially expressed probe-sets (HPCDA-Score > 100) of Cohort 1 (GeneChip). List of differentially expressed probe-sets (p<0.5) of Cohort 2 (RNASeq)
Genes (41): ARL11, CCL17, CCL7, CD274, CLMN, CSF1, DCSTAMP, EDN1, EGR3, F3, FOXG1, GARIN1A, GOLM1, GREM1, GTPBP8, HECW2, IFT57, IRS1, KLF6, LIMK2, LONRF1, MED28, MEI1, NSG1, PHETA1, PPEF2, PRDM5, PRPF3, RRAD, S100A12, S100A8, SLC9A9, SPSB1, STEAP4, STON2, TM4SF1, TNFRSF18, TNIP1, TRDMT1, TRMT2A, VMP1

Column: 13075_2021_2623_MOESM2_ESM.xlsx-Cohort_2_RNAseq-Unnamed_1
Caption: Additional file 2. List of differentially expressed probe-sets (HPCDA-Score > 100) of Cohort 1 (GeneChip). List of differentially expressed probe-sets (p<0.5) of Cohort 2 (RNASeq)
Genes (40): ARL11, CCL17, CCL7, CD274, CLMN, CSF1, DCSTAMP, EDN1, EGR3, F3, FOXG1, GARIN1A, GOLM1, GREM1, GTPBP8, HECW2, IFT57, IRS1, KLF6, LIMK2, LONRF1, MED28, MEI1, PHETA1, PPEF2, PRDM5, PRPF3, RRAD, S100A12, S100A8, SLC9A9, SPSB1, STEAP4, STON2, TM4SF1, TNFRSF18, TNIP1, TRDMT1, TRMT2A, VMP1

Column: 13075_2021_2623_MOESM2_ESM.xlsx-Cohort_2_RNAseq-Unnamed_4; 13075_2021_2623_MOESM2_ESM.xlsx-Cohort_2_RNAseq-Unnamed_5
Caption: Additional file 2. List of differentially expressed probe-sets (HPCDA-Score > 100) of Cohort 1 (GeneChip). List of differentially expressed probe-sets (p<0.5) of Cohort 2 (RNASeq)
Genes (46): ACKR3, ACP5, ADA, AKAP12, APLP2, BCL9L, BUB1, C1QB, CACNA2D4, CASS4, CDH6, CNIH1, CPVL, CST3, CTSB, CYB5A, FAM78A, GPNMB, GPX7, HES1, HLA-DQB2, HLA-DRA, HNRNPH3, IER5L, KCNAB2, LRG1, NPC2, NT5DC2, OMA1, PAIP2, PALLD, PCGF5, PHC2, POLR2L, RIN3, RUNX3, SAP30, SEMA6B, STK24, TFDP1, TMIGD3, TOP1MT, UBXN6, WNT5A, YBX1, YWHAH
